Paper: PMC2795917
Gene lists read by software from the paper's tables and supplementary files (Rummagene). Names were converted to human gene symbols, whatever the organism studied; row order is not kept.

Column: 1753-6561-3-S7-S20.nxml--Gene
Caption: Using our novel method (POCRE), the rheumatoid arthritis data from Genetic Analysis Workshop **1**  SNPs identified with nonzero coefficients in Eq. (1)JARID2aSCML4USTPPIL4DGKBAC016450.10STAB2aPOSTNaDNAH9CHODL
Genes (6): SCML4, DGKB, UST, CHODL, PPIL4, DNAH9
